Gene lists read by software from the paper's tables and supplementary files (Rummagene). Names were converted to human gene symbols, whatever the organism studied; row order is not kept.

Genes (9): INTS7, ANXA2, FTL, TNFAIP2, LGMN, DNAJC13, CAPZB, HIGD1A, LRRC74A
Column: animals-14-03672.nxml-Table_1-Gene_Names

Genes (10): COX6A1, TRAPPC6B, CCT3, ATF6, VKORC1, PRDX4, SMC3, CSNK1D, TKFC, CDKL3
Column: animals-14-03672.nxml-Table_2-Gene_Names

Paper: PMC11727386
